Gene lists read by software from the paper's tables and supplementary files (Rummagene). Names were converted to human gene symbols, whatever the organism studied; row order is not kept.

Genes (638): AADAC, AASS, ABCA8, ABCC8, ABLIM3, ACE2, ACTG2, ADAMDEC1, ADAMTS15, ADAMTS2, ADAMTS5, ADCY8, ADGRB3, ADGRG7, ADM2, ADRA1B, ADRA1D, AFF2, AGR2, AGT, AJAP1, ALKAL2, ALOX15B, ANKRD34B, ANKRD35, ANXA8, ANXA8L1, APOA4, APOBEC3A, AQP2, ARNT2, ARPP21, ARSF, ARSI, ASCL4, ASPG, ASS1, ASTN1, ASXL3, ATP1B4, ATRNL1, AVPR1A, AZGP1, B3GALT1, B3GALT5, B3GNT3, B4GALNT1, BARX1, BARX2, BBOX1, BCL2L10, BDKRB1, BDKRB2, BEND7, BHLHE23, BIRC7, BLID, BMP2, BMPER, BMPR1B, BPIFB4, BRINP2, C12orf56, C19orf33, C1QA, C1QB, C1QC, C1orf141, C1orf87, C2, C3, C4BPA, C8B, CACNA1B, CACNA1E, CACNA2D1, CACNG6, CACNG8, CADM1, CALB2, CALML3, CAMK1, CAPN13, CAPSL, CASP5, CASR, CAVIN3, CCDC170, CCDC60, CCDC85A, CCL19, CCL2, CCL20, CCL22, CCL23, CCL24, CD163, CD163L1, CD164L2, CD177, CD207, CD276, CD70, CDC42EP1, CDH10, CDH18, CDH6, CDH7, CDH9, CDK5R2, CDKN2B, CDO1, CEACAM16, CEBPE, CEP15, CES1, CFAP47, CFTR, CGA, CHAT, CHRM2, CHRNA6, CHST8, CILP2, CLCA1, CLEC14A, CLEC4C, CLEC4G, CLSTN2, CLTCL1, CNN1, CNTNAP5, COL11A1, COL15A1, COL1A1, COL20A1, COL21A1, COL25A1, COL26A1, COL3A1, COL4A1, COL4A2, COL6A1, COPZ2, CPA4, CPE, CREG2, CRHR2, CSMD3, CSN1S1, CT45A6, CTAG1B, CTAG2, CTNNA2, CTSG, CTSL, CTSV, CTXN3, CUX2, CX3CR1, CXCL10, CXCL9, CYB5R2, CYP27C1, DAAM2, DBX2, DCAF12L1, DCAF4L2, DCHS2, DDX25, DEFB1, DES, DGKI, DKK1, DKK2, DMRT1, DMRT3, DNAJC5B, DNTT, DOK5, DPPA3, DPYSL5, DUSP26, DYNAP, EBF3, EBI3, EDIL3, EDN3, EDNRA, EGR2, ELANE, ELAVL4, EMILIN3, EMX2, EN2, ENTREP2, EPB41L3, EPHA3, EPHB1, EPYC, ERBB4, ESRP1, EYA1, FAM135B, FAM163A, FAM181B, FBLN1, FBN3, FCGBP, FCGR3A, FER1L6, FEZ1, FGF10, FGF13, FGF6, FHIP1A, FIBIN, FN1, FOLH1, FOLR2, FOXA2, FOXC2, FOXF1, FOXF2, FOXL1, FOXL2, FOXL2NB, FOXQ1, FREM1, FXYD1, GAB4, GABRA1, GABRA2, GABRB2, GABRE, GABRG1, GABRG2, GALNT18, GAREM1, GASK1A, GATM, GDA, GFRA3, GIPC2, GLDN, GLYATL2, GPC3, GPC4, GPR153, GPR158, GPR20, GPR25, GPR37, GREM1, GRHL3, GRIN2B, GRIN2D, GRK1, GRM4, GSC, GSG1L, GSX1, GULP1, HBE1, HFM1, HHIPL1, HMOX1, HMSD, HNF4G, HNMT, HOXA13, HOXC10, HOXC11, HOXC12, HOXC6, HOXC8, HOXC9, HOXD13, HPSE2, HS6ST3, HTR1B, HTR2C, HTR7, HTRA4, HYAL4, IFI27, IGDCC4, IGFBP2, IGFBPL1, IGFL2, IGLL1, IGSF5, IL12B, IL17RE, IL1R1, IL1R2, IL1RAPL1, IL22RA1, IL23R, IL31RA, INAVA, ITGAD, ITGB6, JPH1, KCNA7, KCND2, KCNH6, KCNIP1, KCNJ3, KCNT2, KCNV1, KIAA1549L, KIAA1755, KIF1A, KIR2DL4, KLHL1, KLHL13, KLK1, KRT16, KRT19, KRT23, KRT4, KRT5, KRT79, LAMA2, LAMB4, LCE5A, LCN6, LDLRAD3, LGALS12, LGR5, LGSN, LHX9, LILRA3, LILRA4, LMO1, LOXL1, LOXL4, LPL, LRAT, LRATD1, LRCH2, LRRC15, LYNX1, LYVE1, MAB21L3, MAEL, MAFB, MAG, MAGEA1, MAGEC1, MAGEC3, MAOB, MAPK4, MARCO, MEGF10, MEP1A, MGARP, MGAT4C, MIPOL1, MLPH, MMP15, MMP7, MOCOS, MPPED2, MRAS, MRGPRF, MROH2B, MSR1, MST1, MT1E, MT1G, MT1H, MYO16, MYO18B, MYO7A, MYT1L, NALF2, NAV3, NBPF4, NCAM2, NDNF, NDST4, NEBL, NEK10, NEUROG1, NKAIN1, NKAIN3, NKAIN4, NKX2-5, NKX3-2, NMNAT2, NMU, NNMT, NOS1, NOS2, NOVA1, NPAS3, NPAS4, NPHS2, NPY2R, NR0B1, NRG1, NTN4, NTS, NWD1, OGDHL, OLAH, OLFM3, OLFML2B, ONECUT1, ONECUT2, OPALIN, OPCML, OR4D5, OR4F5, OR5AU1, OR5P2, OR5P3, OSBPL6, OTX1, OVCH1, OVCH2, PADI3, PAGE5, PAK5, PAPPA, PAPPA2, PAX2, PCDH10, PCDH20, PCDH9, PCDHA1, PCDHA2, PCDHA3, PCDHB11, PCDHB12, PCDHB9, PCOLCE2, PCSK2, PDCL2, PDE10A, PDPN, PDYN, PGA3, PGA4, PGA5, PGBD5, PHACTR3, PHEX, PHF21B, PI15, PID1, PIWIL1, PLA2G2C, PLA2G2F, PLA2G4D, PLAAT5, PLXNA4, PNCK, PNLDC1, PNMA5, POF1B, POM121L2, POU1F1, PPARG, PPM1J, PPP1R14C, PPP1R17, PPP1R3A, PRDM14, PRDM5, PRELP, PRG3, PRKG1, PRKG2, PRL, PROX1, PRR32, PRRT4, PRSS1, PRSS12, PRSS3, PRSS48, PTCHD3, PTCHD4, PTGDS, PTGER1, PTGFR, PTGIS, PTH2, PTPRU, PTPRZ1, PVALB, PWWP3B, RAG1, RAG2, RASL12, RBMS3, RBP4, RHCG, RHOXF2B, RIMBP2, RIPPLY2, RNASE12, RND3, RNF17, ROBO2, ROR1, RP1, RTL1, RXFP3, RYR2, SAG, SALL3, SASH1, SATB2, SBK2, SCARA3, SCGB3A2, SCT, SCUBE1, SDC2, SDC3, SEL1L2, SEMA3D, SEMA6B, SERINC2, SERPINA5, SERPINB2, SFTPA1, SGCZ, SH3GL3, SHD, SHISAL1, SHOX2, SIGLEC1, SIGLEC11, SIM1, SIX4, SLC13A3, SLC13A5, SLC17A2, SLC17A8, SLC26A9, SLC28A3, SLC29A4, SLC30A8, SLC44A5, SLC5A12, SLC6A2, SLC7A3, SLCO1B3, SLCO2B1, SLIT3, SLITRK6, SLPI, SMPDL3A, SMYD1, SORCS1, SOWAHC, SOX1, SOX11, SP9, SPAG17, SPANXN3, SPATA18, SPINK5, SPOCK1, SPON1, SPRY4, SRGAP1, SRRM3, SSTR2, ST18, ST6GALNAC5, ST8SIA2, ST8SIA3, STAB1, STATH, STEAP2, STOX2, STRA6, SULT4A1, SYCE3, TAC3, TACSTD2, TAFA5, TARM1, TBX18, TBX20, TBX3, TCEAL7, TCF23, TCN2, TDRD9, TEKT2, TFF2, TGM7, THBS1, THSD7A, THY1, TIMD4, TIPE3, TKTL1, TLE1, TLE6, TLL2, TMEFF2, TMEM38A, TMEM98, TMTC1, TNF, TNFRSF18, TNFRSF4, TNNT1, TP53INP2, TPO, TRDN, TRPC3, TRPV4, TSPAN15, TSPEAR, TWIST1, UGT3A1, UNC5C, VIT, VMO1, VSIG4, VSTM2L, VWA2, WDR72, WNK3, WNT7B, WSCD2, ZNF385D, ZNF703, ZSCAN4
Column: CAM4-10-7831-s002.xlsx-Sheet1-Supplementary_Data_1_Differentially_expressed_genes_between_AML_patients_with_high_and_low_B7-H3_expression
Caption: patients with high and low B7‐H3 expression (FDR <0.05, |log2 FC| >1.5; Figure 4A,B; **Data S1**)  Data S1  Click here for additional data file

Genes (47): ADORA2A, BTLA, BTNL2, CD160, CD200, CD200R1, CD244, CD27, CD274, CD276, CD28, CD40, CD40LG, CD44, CD48, CD70, CD80, CD86, CTLA4, HAVCR2, HHLA2, ICOS, ICOSLG, IDO1, IDO2, KIR3DL1, LAG3, LAIR1, LGALS9, NRP1, PDCD1, PDCD1LG2, TIGIT, TMIGD2, TNFRSF14, TNFRSF18, TNFRSF25, TNFRSF4, TNFRSF8, TNFRSF9, TNFSF14, TNFSF15, TNFSF18, TNFSF4, TNFSF9, VSIR, VTCN1
Column: CAM4-10-7831-s004.xlsx-TCGA-Supplementary_Data_3_Spearman_correlation_results_between_B7-H3_and_other_immune_checkpoints_in_AML_across_three_datasets
Caption: et al. 36 Results from Spearman correlation analysis across three datasets are given in **Data S3**  Data S3  Click here for additional data file

Genes (47): BTLA, BTNL2, CD160, CD200, CD200R1, CD244, CD27, CD274, CD276, CD28, CD40, CD40LG, CD44, CD48, CD70, CD80, CD86, CTLA4, HAVCR2, HHLA2, ICOS, ICOSLG, IDO1, IDO2, KIR3DL1, LAG3, LAIR1, LGALS9, NELL1, NRP1, PDCD1, PDCD1LG2, TIGIT, TMIGD2, TNFRSF14, TNFRSF18, TNFRSF25, TNFRSF4, TNFRSF8, TNFRSF9, TNFSF14, TNFSF15, TNFSF18, TNFSF4, TNFSF9, VSIR, VTCN1
Column: CAM4-10-7831-s004.xlsx-GSE10358-Gene_Symbol; CAM4-10-7831-s004.xlsx-GSE13159-Gene_Symbol
Caption: et al. 36 Results from Spearman correlation analysis across three datasets are given in **Data S3**  Data S3  Click here for additional data file

Paper: PMC8559480
